Paper: PMC12249687
Source: Rummagene, which extracts columns of genes from supplementary tables. Genes are given as human symbols even where the study used another organism, and not in the table's order.

Column: ijms-26-06464.nxml-Table_1-Marker
Genes (6): AFP CDX2 FOXA2 GPC3 SALL4 ZBTB16
